Paper: PMC12393855
Source: Rummagene, which extracts columns of genes from supplementary tables. Genes are given as human symbols even where the study used another organism, and not in the table's order.

Column: AIAN-28-495.nxml-Supplementary_Table_2-Gene
Genes (7): GBA1 LRRK2 PARK7 PINK1 PRKN SNCA VPS35
